Paper: PMC11962403
Source: Rummagene, which extracts columns of genes from supplementary tables. Genes are given as human symbols even where the study used another organism, and not in the table's order.

Column: cd-24-0916_supplementary_table_2_suppst2.xlsx-Sheet1-Unnamed_1
Genes (63): ACVR1, AKT1, ALK, AMER1, APC, ARID1A, ARID1B, ASXL1, ATM, ATRX, BCOR, BRAF, CCND1, CDK12, CDK6, CDKN2A, CHEK2, CIC, CREBBP, CTNNB1, DAXX, DDX3X, DICER1, DROSHA, EGFR, ERBB2, EZH2, FBXW7, FGFR1, FGFR2, FGFR3, FGFR4, H3-3A, HRAS, IDH1, KRAS, MAP2K2, MET, MLH1, MYC, MYCN, MYOD1, NF1, NF2, NRAS, PDGFRA, PHOX2B, PIK3CA, PIK3R1, PMS2, PTCH1, PTEN, RB1, SETD2, SMARCA4, SMARCB1, SUFU, TERT, TP53, TSC1, TSC2, WT1, YAP1

Column: cd-24-0916_supplementary_table_4_suppst4.xlsx-Sheet1-Unnamed_10
Genes (228): ABL1, ACVR1, ACVR2B, AKT1, AKT2, AKT3, ALK, AMER1, ANTXR2, APC, AR, ARAF, ARID1A, ARID1B, ARID2, ATM, ATR, ATRX, AURKA, AXIN2, B2M, BAP1, BARD1, BBC3, BCL2, BIRC3, BRAF, BRCA1, BRCA2, BRIP1, BTG1, BTK, CALR, CASP8, CBL, CCND1, CCND2, CCNE1, CD79B, CDH1, CDK12, CDK2, CDK4, CDK6, CDKN1A, CDKN1B, CDKN2A, CDKN2B, CDKN2C, CEBPA, CHEK1, CHEK2, CIC, CKS1B, CREBBP, CRLF1, CTNNB1, CXCR4, DAXX, DDR2, DDX1, DICER1, DPYD, DROSHA, EGFR, EP300, EPHB2, ERBB2, ERBB3, ESR1, ETV6, EWSR1, EZH2, F2R, FADD, FANCI, FANCL, FAT1, FBXW7, FGF10, FGFR1, FGFR2, FGFR3, FGFR4, FH, FLT3, FOXL2, FOXO1, FRS2, FUBP1, GATA1, GATA3, GNA11, GNAQ, GNAS, GPR161, H3-3A, H3-3B, H3C1, H3C14, H3C15, H3C2, H3C3, HRAS, ID3, IDH1, IDH2, IGF1R, IGF2, IGLL5, IKZF1, IRS2, KBTBD4, KDM6A, KDR, KEAP1, KIT, KLF2, KMT2A, KMT2C, KMT2D, KRAS, LIN28B, LZTR1, MAP2K1, MAP2K2, MAP2K4, MAP3K1, MAPK1, MCL1, MDM2, MDM4, MEN1, MET, MLH1, MN1, MPL, MRE11, MSH2, MSH6, MTOR, MYC, MYCL, MYCN, MYD88, MYOD1, NF1, NF2, NFE2, NOTCH1, NOTCH2, NOTCH3, NPM1, NRAS, NTRK1, NTRK2, NTRK3, OTX1, OTX2, PAX5, PBRM1, PDGFRA, PIK3CA, PIK3CD, PIK3R1, PIN1, PMS1, PMS2, POLD1, POLE, POT1, PPM1D, PPP2R2A, PRKAR1A, PTCH1, PTCH2, PTEN, PTPN11, RAD21, RAD50, RAD51B, RAD51C, RAD51D, RAD54L, RAF1, RBM10, RELA, RET, RHOA, RICTOR, RIT1, RNF43, ROS1, RUNX1, SDHA, SDHB, SDHC, SDHD, SERP2, SETBP1, SETD2, SF3B1, SH2B3, SMAD2, SMAD3, SMAD4, SMARCA4, SMARCB1, SMARCE1, SMO, SOX2, SRSF2, STAG3, SUFU, TCF3, TENT5C, TERT, TFE3, TG, TP53, TP63, TSC1, TSC2, TTYH1, U2AF1, VHL, WT1, YAP1

Column: cd-24-0916_supplementary_table_5_suppst5.xlsx-Sheet1-Unnamed_1
Genes (50): ACVR1, ALK, AMER1, ARID1A, ATM, ATRX, BCOR, BRAF, CCND1, CDKN2A, CREBBP, CTNNB1, EGFR, ERBB2, FBXW7, FGFR1, FGFR2, FGFR3, FGFR4, H3-3A, H3C2, H3C3, HRAS, IDH1, KRAS, MAP2K1, MYC, MYCN, MYOD1, NF1, NRAS, PDGFRA, PHOX2B, PIK3CA, PIK3R1, PPM1D, PTCH1, PTEN, PTPN11, RB1, SMARCA4, SMARCB1, SMO, STAG2, SUFU, TERT, TP53, TSC1, TSC2, WT1

Column: cd-24-0916_supplementary_table_6_suppst6.xlsx-Sheet1-Supplementary_Table_6_Fragmentomics_clusters
Genes (7): EBF3, HAND2, HOXC9, ISL1, PITX3, TBX2, ZNF121

Column: cd-24-0916_supplementary_table_6_suppst6.xlsx-Sheet1-Unnamed_2
Genes (38): BACH2, BATF, BATF3, BCL11A, BCL6, CEBPA, EBF1, ETV6, FOXO1, HIC1, IKZF2, IRF1, IRF4, LYL1, MECOM, MEF2A, MEF2B, MEF2C, MEIS1, MYB, NFKB2, NR4A1, PAX5, PBX1, POU2F2, RELB, RUNX1, RUNX3, SKI, SPI1, SPIB, STAT4, STAT5B, TBX21, TCF3, TCF4, TLX1, ZBTB16

Column: cd-24-0916_supplementary_table_6_suppst6.xlsx-Sheet1-Unnamed_3
Genes (31): ARID3A, FOXA1, FOXA2, FOXA3, HMG20A, HNF1A, HNF1B, HNF4A, HOMEZ, IKZF5, MIXL1, MLX, NFIL3, NR2F2, NR2F6, RXRB, SOX13, SOX5, TCF7, TEAD3, TFE3, THRB, ZBTB25, ZFP1, ZKSCAN8, ZNF511, ZNF580, ZNF644, ZNF652, ZNF792, ZSCAN9

Column: cd-24-0916_supplementary_table_7_suppst7.xlsx-Sheet1-Supplementary_Table_7_Paediatric_cancer_specific_targeted_panel
Genes (91): ACVR1, AKT1, ALK, AMER1, APC, ARID1A, ARID1B, ASXL1, ATM, ATRX, BCOR, BRAF, CCND1, CCND2, CCNE1, CDK12, CDK4, CDK6, CDKN2A, CDKN2B, CHEK2, CIC, CREBBP, CTNNB1, DAXX, DDX1, DDX3X, DICER1, DROSHA, EGFR, ERBB2, EZH2, FBXW7, FGFR1, FGFR2, FGFR3, FGFR4, FRS2, FUBP1, GLI2, H3-3A, H3C14, H3C15, H3C2, H3C3, HRAS, IDH1, IDH2, IGF1R, IGF2, KIT, KRAS, MAP2K1, MAP2K2, MDM2, MDM4, MET, MLH1, MSH2, MSH6, MYC, MYCL, MYCN, MYOD1, NF1, NF2, NRAS, OTX2, PDGFRA, PHOX2B, PIK3CA, PIK3R1, PMS2, PPM1D, PTCH1, PTEN, PTPN11, RB1, RELA, SETD2, SMARCA2, SMARCA4, SMARCB1, SMO, SUFU, TERT, TP53, TSC1, TSC2, WT1, YAP1

Column: cd-24-0916_supplementary_table_8_suppst8.xlsx-Sheet1-Supplementary_Table_8_RMH_solid_tumour_panel
Genes (232): ABL1, ACVR1, AKT1, AKT2, AKT3, ALK, AMER1, ANTXR2, APC, AR, ARAF, ARID1A, ARID1B, ARID2, ASXL1, ATM, ATR, ATRX, AURKA, AXIN1, AXIN2, B2M, BAP1, BARD1, BBC3, BCL2, BCOR, BCORL1, BIRC3, BRAF, BRCA1, BRCA2, BRIP1, BTG1, BTK, CALR, CASP8, CBL, CCND1, CCND2, CCNE1, CCNE2, CD79B, CDH1, CDK12, CDK2, CDK4, CDK6, CDKN1A, CDKN1B, CDKN2A, CDKN2B, CDKN2C, CEBPA, CHEK1, CHEK2, CIC, CKS1B, CREBBP, CRLF1, CTNNB1, CXCR4, DAXX, DDR2, DDX3X, DICER1, DPYD, DROSHA, EGFR, ELOC, ELP1, EMSY, EP300, EPHB2, ERBB2, ERBB3, ESR1, ETV6, EZH2, F2R, FADD, FANCI, FANCL, FAT1, FBXW7, FGF10, FGFR1, FGFR2, FGFR3, FGFR4, FH, FLT3, FOXL2, FOXO1, GATA1, GATA3, GNA11, GNAQ, GNAS, GPR161, H3-3A, H3-3B, H3C14, H3C15, H3C2, H3C3, HRAS, ID3, IDH1, IDH2, IGF1R, IRF4, IRS2, JAK2, KBTBD4, KDM6A, KDR, KEAP1, KIT, KLF2, KMT2A, KMT2C, KMT2D, KRAS, LIN28B, LZTR1, MAP2K1, MAP2K2, MAP2K4, MAP3K1, MAPK1, MCL1, MDM2, MDM4, MEN1, MET, MLH1, MN1, MPL, MRE11, MSH2, MSH6, MTOR, MYC, MYCL, MYCN, MYD88, MYOD1, NF1, NF2, NFE2, NFE2L2, NOTCH1, NOTCH2, NOTCH3, NPM1, NRAS, NTRK1, NTRK2, NTRK3, OTX1, PALB2, PAX5, PBRM1, PDCD1LG2, PDGFRA, PHOX2B, PIK3CA, PIK3CD, PIK3R1, PIN1, PMS1, PMS2, POLD1, POLE, POT1, PPM1D, PPP2R2A, PRKAR1A, PTCH1, PTCH2, PTEN, PTPN11, RAD21, RAD50, RAD51B, RAD51C, RAD51D, RAD54L, RAF1, RB1, RBM10, RET, RICTOR, RIT1, RNF43, ROS1, RUNX1, SDHA, SDHB, SDHC, SDHD, SETBP1, SETD2, SF3B1, SH2B3, SMAD2, SMAD3, SMAD4, SMARCA4, SMARCB1, SMARCE1, SMO, SOX2, SRSF2, STAG2, STK11, SUFU, TCF3, TENT5C, TERT, TET2, TFE3, TG, TP53, TP63, TSC1, TSC2, U2AF1, VHL, WT1, YAP1

Column: cd-24-0916_supplementary_table_9_suppst9.xlsx-Sheet1-Supplementary_Table_9_Paediatric_cancer_specific_cfDNA_panel_ctPC_Panel
Genes (59): ACVR1, AKT1, ALK, AMER1, ARID1A, ATM, ATRX, BCOR, BRAF, CCND1, CCND2, CCNE1, CDKN2A, CDKN2B, CREBBP, CTNNB1, EGFR, ERBB2, EWSR1, EZH2, FBXW7, FGFR1, FGFR2, FGFR3, FGFR4, H3-3A, H3C1, H3C14, H3C2, H3C3, HRAS, IDH1, IDH2, KIT, KRAS, MAP2K1, MYC, MYCN, MYOD1, NF1, NRAS, PDGFRA, PIK3CA, PIK3R1, PPM1D, PTCH1, PTEN, PTPN11, RB1, SMARCA4, SMARCB1, SMO, STAG2, SUFU, TERT, TP53, TSC1, TSC2, WT1
